Paper: PMC2568025
Source: Rummagene, which extracts columns of genes from supplementary tables. Genes are given as human symbols even where the study used another organism, and not in the table's order.

Column: jcb1830297.nxml--Subtype
Caption: Soulsby and Wojcikiewicz, 2007. IP3R2 is the major (46%) IP3R subtype in HEK cells (**Table I**)  Expression of subtypes of AC and IP3R in HEK-PR1 cellsAC1AC2AC3AC4AC5AC6AC7AC8AC9IP3R1IP3R2IP3R3
Genes (9): ADCY7, ADCY5, ADCY2, ADCY6, ADCY3, ADCY4, ADCY9, ADCY8, ADCY1
